Paper: PMC12272896
Gene lists read by software from the paper's tables and supplementary files (Rummagene). Names were converted to human gene symbols, whatever the organism studied; row order is not kept.

Column: mmc2.csv--Genes
Genes (22): CCND1, MTAP, PDGFRB, CDK6, MET, PDGFRA, TSC1, SETD2, FGFR1, FGFR2, CDK4, RB1, FGFR4, PTEN, AXL, TSC2, PIK3CA, PIK3R1, CDKN2A, PBRM1, ARID1A, FGFR3
